Source: Rummagene, which extracts columns of genes from supplementary tables. Genes are given as human symbols even where the study used another organism, and not in the table's order.

Genes (6): ATM, BRIP1, CHEK2, PTEN, RAD51D, TP53
Column: ijms-22-07693.nxml--Unnamed_2
Caption: STK11 genes. The complete list of variants found in these patients is shown in **Table 6**  Variants identified in the 12 patients with TNBC among the non-coding-variant carriers. The table shows the variant position in the gene (ss = splice site), the clinical classification (P = Pathogenic, VUS = Variant of Unknown clinical Significance, B = Benign), the frequency of each variant and any database registration. The variants are reported in HGVS nomenclature and those highlighted with the same color belong to the same patientGenePTENRAD51DBRCA2STK11RAD50ATMNBNCHEK2RAD51CTP53

Genes (10): ATM, BRCA2, CHEK2, NBN, PTEN, RAD50, RAD51C, RAD51D, STK11, TP53
Column: ijms-22-07693.nxml--Unnamed_1

Paper: PMC8305371
